Paper: PMC6249224
Source: Rummagene, which extracts columns of genes from supplementary tables. Genes are given as human symbols even where the study used another organism, and not in the table's order.

Column: 41467_2018_7333_MOESM3_ESM.xlsx-Sheet1-TFID; 41467_2018_7333_MOESM3_ESM.xlsx-Sheet3-ID_1; 41467_2018_7333_MOESM3_ESM.xlsx-Sheet4-ID
Caption: transcriptome experiments (e.g., knock-out, siRNA, and over-expression) with available supporting ChIP-seq data (Supplementary Data **1**)  Supplementary Data 1
Genes (20): GATA4 GATA6 HAND2 HDAC2 HEY2 HGF HOPX ISL1 JARID2 MEF2A MESP1 MYOCD NKX2-5 NR2F2 PITX2 SRF TBX20 TBX5 TWIST1 YY1
